Paper: PMC8344690
Gene lists read by software from the paper's tables and supplementary files (Rummagene). Names were converted to human gene symbols, whatever the organism studied; row order is not kept.

Column: peerj-09-11929-s004.xls-Table_S2-Genes
Caption: The top negatively correlated genes in TCGA dataset for DUSP12 (Pearson correlation coefficient < = −0.3)The top negatively correlated genes in TCGA dataset for DUSP12 (Pearson correlation coefficient < = −0.3)  Click here for additional data file
Genes (63): A1BG, ABHD14B, ACAA1, ACSM2A, ACSM2B, ACY1, ADH4, AKR7A3, ALDH4A1, APOC1, APOC3, APOF, ASPDH, AZGP1, C6, C8A, CA5A, CCL14, CIDEB, CYP2C8, CYP4A11, CYP8B1, DCXR, DEPDC7, DHODH, DHRS3, F9, FGA, FTCD, FUOM, GLYAT, GLYATL1, GPD1, GSTZ1, HAO1, HMGCL, HP, HPR, HPX, HSD17B6, HYAL1, ITIH1, ITIH4, LCAT, LDHD, LEAP2, MACROD1, MASP2, PC, PEX11G, PINK1, PON1, PROZ, RBP4, RIDA, SAA4, SERPING1, SLC22A3, SLC25A47, SLC27A5, TMEM176B, TST, TTC36
